Gene lists read by software from the paper's tables and supplementary files (Rummagene). Names were converted to human gene symbols, whatever the organism studied; row order is not kept.

Genes (9): PTPN1, PTPN14, PTPN21, PTPN3, PTPRA, PTPRB, PTPRC, PTPRD, PTPRO
Column: v1.xml-Table_2-Unnamed_0

Genes (11): PTPN1, PTPN11, PTPN14, PTPN2, PTPN21, PTPN3, PTPRA, PTPRB, PTPRC, PTPRD, PTPRO
Column: v1.xml-Table_3-enzyme

Paper: PMC3954597
